Gene lists read by software from the paper's tables and supplementary files (Rummagene). Names were converted to human gene symbols, whatever the organism studied; row order is not kept.

Genes (11): ADGRV1 CDH23 CIB2 CLRN1 HARS1 MYO7A PCDH15 USH1C USH1G USH2A WHRN
Column: ijms-22-03910.nxml--Subtype
Caption: from 561 base pairs (bp) to 18,918 bp with between three and 90 exons (**Table 4**)  Table of Usher gene size, exons, and location in the genome (Used hg38 in the UCSC (University of California Santa Cruz) Databank)MYO7AUSH1CCDH23PCDH15USH1GCIB2USH2AADGRV1WHRNCLRN1

Paper: PMC8068832
